Paper: PMC6406837
Source: Rummagene, which extracts columns of genes from supplementary tables. Genes are given as human symbols even where the study used another organism, and not in the table's order.

Column: cancers-11-00265.nxml--Direct_or_Related_Target
Caption: expressed in tumor tissue or patient serum is helpful to predict lymph node metastasis. **Table 4**  Lymph node metastasis-related microRNAs in NSCLCHMGA2, ERCC6 and MAP3K3 *PIK3CABcl-2PTENE-cadherinMMP2BCL11AEGFR Cthrc1CDK5, PTEN, p70S6K, ERK/MAPK, and PI3K/AKT #ZEB1FOXO3mTORPLK1Mcl-1 ZEB1SOX9BNDFSOX8, STAT3IGF2, CCL4NEDD9MMP1344 co-targets ¶VEGF-CZEB2EGFRPDK1, Sirt1, YAP1PDE2AAEG-1/MTDH RIOK2, NOB1 N-cadherinROCK1 Wnt1ADAM19HMGB2KLF7Cdc42ERBB4, S6K2 AEG-1PIK3R3 mTORSHMT1USP25STAT3LASP-1SOX4Slug/ZEB2GCNT3γ-H2AXBcl-w, SP1IRS2BCL6CDK4SH2B1TTF-1HMOX1IGF-1RLRH-1c-MET61 potential target genes §E2F3DCLK1RAB14BMI110 hub genes@IGF2BP2ARHGAP5, Pim-1PCBP1IGF2BP1LOXL2COTL1Rad22AAKT1MAP3K2GRNOLFM4ING4Lgl1RUNX3GPR55MMP2, XIAPE2F7PITX1TP53, Caspase-9IRF2FGF9 CCND2
Genes (47): ADAM19, AKT1, BCL11A, BCL2, BCL6, BMI1, CDK4, COTL1, DCLK1, E2F3, E2F7, EGFR, FOXO3, GCNT3, GPR55, GRN, HMGB2, HMOX1, IGF2BP1, IGF2BP2, ING4, IRF2, IRS2, KLF7, LLGL1, LOXL2, MAP3K2, MMP13, MMP2, NEDD9, OLFM4, PCBP1, PDE2A, PIK3CA, PITX1, PLK1, PTEN, RAB14, RUNX3, SH2B1, SHMT1, SOX4, SOX9, STAT3, USP25, ZEB1, ZEB2
